Paper: PMC3597971
Gene lists read by software from the paper's tables and supplementary files (Rummagene). Names were converted to human gene symbols, whatever the organism studied; row order is not kept.

Column: bies0035-0281.nxml--Gene
Caption: technology is readily accessible, and has the potential to revolutionise in vitro disease modelling (**Table 1**)  Disease-specific human induced pluripotent stem cells: characterisation and use in drug screeningKCNQ1KCNH2RYR2CACNA1CPTPN11, RAF1, SHOC2LMNADystrophinADAMHCUBE3ACOL7A1SMN1IKBKAPMECP2CDKL5DISC1N/SPS1, PS2APP over-expression due to Trisomy 21PINK1LRRK2 IdiopathicFMR1FXNHuntingtinSCA7MultifactorialSOD1GBAHPRT1A1ATLDLRG6PCβ-Globin alleles (β(s)/β(s)JAK2-V617F somatic mutation in blood cellsß-globinRP1, RP9, PRPH2, RHOOATTrisomy 21SBDSDKC1, TERC
Genes (26): ADA, ATXN7, CACNA1C, CDKL5, COL7A1, DISC1, ELP1, FMR1, FXN, G6PC1, GBA1, HLA-C, HPRT1, KCNH2, KCNQ1, LDLR, LMNA, MECP2, OAT, PINK1, RYR2, SBDS, SERPINA1, SMN1, SOD1, UBE3A
